Paper: PMC10921813
Gene lists read by software from the paper's tables and supplementary files (Rummagene). Names were converted to human gene symbols, whatever the organism studied; row order is not kept.

Column: 12985_2024_2312_MOESM1_ESM.docx-0-Genes
Genes (6): TNFSF15, CHCHD10, GNG10, TNFAIP2, ROR2, CCL26
